Paper: PMC11207185
Gene lists read by software from the paper's tables and supplementary files (Rummagene). Names were converted to human gene symbols, whatever the organism studied; row order is not kept.

Column: NIHMS2000482-supplement-1.pdf-41-Gene
Genes (14): CDH1, CDKN2A, PTEN, TP53, APC, BMPR1A, PALB2, SMAD4, STK11, GREM1, ATM, CHEK2, BRIP1, AXIN2
